Source: Rummagene, which extracts columns of genes from supplementary tables. Genes are given as human symbols even where the study used another organism, and not in the table's order.

Genes (5): ABCA7, APOE, CD33, MAPT, PTPRD
Column: v1.xml-Table_1-Unnamed_0

Paper: PMC6534267
